Paper: PMC4747204
Source: Rummagene, which extracts columns of genes from supplementary tables. Genes are given as human symbols even where the study used another organism, and not in the table's order.

Column: oncotarget-06-41997.nxml--siRNA_name
Caption: were synthesized by GenePharma (Shanghai, China). The sequences of siRNAs were listed in Table **2**  siRNAs used in the studyH-Ras2#: CCAGCTGATCCAGAACCATK-Ras2#: GCTCAGGACTTAGCAAGAAING42#: GCTTGCCATGCAGACCTATJMJD32#: GTGACAAGGAGACCTTTATCREB1HSF1NRF1NRF2EGR1
Genes (7): CREB1, EGR1, HSF1, ING4, KDM6B, KRAS, NRF1
